Gene lists read by software from the paper's tables and supplementary files (Rummagene). Names were converted to human gene symbols, whatever the organism studied; row order is not kept.

Genes (15): MMP10, MMP14, MMP12, MMP13, MMP9, MMP26, MMP2, MMP15, MMP3, MMP8, MMP7, MMP24, MMP16, MMP17, MMP23B
Column: fmolb-09-896099.nxml--MMP_name
Caption: MMP-7, MMP-9, and MMP-12 have been identified as inhibitors of tumor development and invasion (**Table 1**)  List of matrix metalloproteinases (MMPs), their enzymatic names, major substrates, and cellular locationMMP-1MMP-2MMP-3MMP-7MMP-8MMP-9MMP-10MMP-11MMP-12MMP-13MMP-14MMP-15MMP-16MMP-17MMP-19MMP-21MMP-23MMP-24MMP-25MMP-26

Paper: PMC9557123
